Paper: PMC12700541 (part 1 of 3)
Gene lists read by software from the paper's tables and supplementary files (Rummagene). Names were converted to human gene symbols, whatever the organism studied; row order is not kept.

Column: jci-135-188924-s266.xlsx-MCC_SE_TFs_degree_matrix-Gene_Symbol
Genes (144): THRA FOSL1 SATB1 MEF2D PITX2 XBP1 MYC BCL11B ETV4 TEAD3 NFYC HOXA9 RUNX1 BCLAF1 SP8 ZNF217 MYBL2 IRX1 ZNF496 UBTF PBX1 KLF9 ZNF823 NFE2L1 RARA ZEB2 ZNF219 ZNF423 FOXG1 ERF NR4A2 HES1 POU3F2 HAND2 IRX2 ALX1 HEY1 INSM1 FOXN3 FOSL2 ETS1 FOXP4 HES2 HEY2 SATB2 PRRX2 SOX9 POU4F2 MSC SMAD3 VEZF1 SOX4 HOXA7 PAX6 ARID1B SREBF1 PROX1 DLX3 KLF6 FOXC2 STAT1 TFAP2B ZFHX3 ZNF516 NFIC DMTF1 RFX8 TP73 DEAF1 TGIF1 NHLH1 E2F1 DBP HOPX HOXA4 ELK4 TSHZ1 KLF16 MYT1 MSX1 NFIB PEG3 KLF13 ALX3 LHX3 ISL2 SP3 GFI1 KLF7 SOX2 ISL1 HES6 CREB3L2 SALL4 GLI3 ETV1 PKNOX2 E2F2 ID2 TEAD1 ATOH1 HIF1A MEIS2 FEV HNF1B NEUROD2 CREB3L1 NFE2L2 ATF5 MAX RARB BCL11A NR2F2 RERE ZFHX4 VAX1 NFIA BHLHE40 SOX11 ZNF281 SPDEF TFCP2 JUN ETV5 ZBTB47 TLX3 YBX1 TWIST1 JUNB HOXA5 TCF12 SMAD1 ID3 SIX2 ID1 POU3F3 POU4F1 ZBTB2 POU4F3 NR4A1 RCOR2 NEUROD4 MNX1 ZBTB35

Column: jci-135-188924-s266.xlsx-MCC_SE_TFs_degree_matrix-VPthresh
Genes (24): MSC SOX4 TFAP2B GFI1 KLF16 HOXA7 JUN SOX2 INSM1 POU4F1 POU4F3 SATB1 NHLH1 JUNB TEAD1 NFIB ISL1 KLF13 E2F2 ATOH1 MNX1 TCF12 MEF2D LHX3

Column: jci-135-188924-s266.xlsx-MCC_SE_TFs_degree_matrix-VNthresh
Genes (15): RARB TGIF1 JUN ETS1 FOXG1 SMAD3 KLF16 JUNB YBX1 ZNF217 FOSL2 HES1 MYC NFIB RARA

Column: jci-135-188924-s266.xlsx-MCC_RNAseq_genes_FPKM-Unnamed_0
Genes (1853): UBE2A ISL1 RELA MSH6 SNAPC2 RNF24 TEAD1 CUX1 HOXB2 POU3F1 KLF11 ZFP28 PARP15 MED27 ZNF235 MAFK TRIM15 MYCBP ERMP1 NR1H2 PHC1 THRB IRF5 FOXD1 SP3 SSX2B HOXC5 LMO7 ETS2 PHF13 ZNF483 FOXB1 TRIM38 ZNF92 SOX8 ASCL3 HDAC3 HOXD3 SNW1 PKNOX2 TET3 BSX SPC24 IKZF3 NMI CEBPE KLF10 ZNF711 HESX1 NFKBIB H2AC17 VSX1 IRX2 TCFL5 IRX1 TEF ZNF581 MXD1 POU3F2 NFYB MIXL1 H3-4 HOXC4 H2BC1 ARHGAP35 HOXD4 ZNF222 ZNF85 NHLH2 ELK4 TADA1 POU2F3 PHC3 HLF SUPT6H ARID2 ZNF180 KIAA0040 GTF2E1 KEAP1 ZNF142 PACS2 ERF REST ZFP62 PRMT6 SP100 AHR CENPW TFDP2 ZMYM1 FOXK2 HOXA9 HDAC11 SMARCAD1 SIX5 RNF17 UBP1 PRMT7 GFI1 STAT1 KLF12 ZNF706 TBX2 ARID5A GLI1 HMG20B MNDA NFKBIE PDX1 CORO1A MXI1 SIAH2 ZNF708 MKX WT1 SETD7 ARNT CBX7 MED6 BAP1 SPDEF PSMC5 EP300 SMARCA4 ZNF552 HOXC11 TCF4 SMYD5 SCAND1 HOXA7 ANP32A ZNF592 DLX1 H2AB2 GTF2H1 PER2 GTF2E2 ZNF613 NFIB PGR RAD54L ZWILCH RAI1 GABPB1 KLF5 ZIC5 ING4 TAF1A SMARCAL1 SMARCB1 DR1 ZNF331 E2F3 CENPH STAT2 PHC2 GSC2 PRKCB TBX10 MAPK8IP1 H3C10 BCLAF1 MNAT1 ETV4 DBX1 NKX3-2 NFX1 CXXC1 ZNF7 HOXB8 TSHZ2 RNF113A CHD2 ATF6 SHPRH CNOT4 AR ARFGAP2 TFAP2D FOXD3 ZNF510 SRCAP RNF40 CIC BRD7 ALX1 HMGA2 ACTA1 TBR1 CENPB ZNF287 ZNF177 TRIM25 TAL2 ZNF157 ZNF214 H2AC16 ZNF319 ZBTB7B TBX21 ASXL3 MRGBP GLI2 H2BC26 BRPF1 PHF20L1 SP140L MBD5 H2BC21 ZFP91 NFIC TP53BP1 SOX18 ZNF432 HOXA1 NKRF ABRAXAS2 ARX ZEB2 BRPF3 TFAP2A IRF4 TAF1C ZNF148 MED26 ABT1 ATG4B ZNF80 CRIP1 SMARCD2 ZW10 DDIT3 RFX5 ZNF28 PCGF1 RORA IFT172 STAT5A MBTD1 ZNF354A MYBL1 KLF2 LZTR1 TCF7L1 TRMT1 UBE2B NKX6-1 IRF8 NRIP1 NR5A2 DPF1 EGR4 CASK PITX3 MECP2 TCF12 PADI4 ZNF224 TBX4 MIS18A LHX1 HIVEP1 USP3 ZNF22 H3C11 IER2 PARP8 ATF2 ZNF117 HES4 MNT BRF1 H2BC13 DOT1L BRD8 POU3F4 LHX6 SIRT2 TFEC DMBX1 CENPL MLXIP GTPBP1 H3C4 H4C13 TGIF2LY TFCP2L1 MITF ZBTB39 PRDM9 CDK3 H3C3 ZFP37 HASPIN NR3C1 CTCF UTY SRF IRX4 H2BC11 CBX5 SOX21 DENND4A ZNF692 NKX2-2 TRIM27 HNF4A MEF2D NR4A2 SUV39H2 HOXA13 ARID5B ALX4 USP46 PARP10 DMAP1 PARP11 HOXA11 MBD2 GATA2 RORB BRD4 HOMEZ TCERG1 SMAD4 ZNF408 FOSL2 HMGN2 SIN3A KDM6B DLX3 H3-3A TEAD2 ISX MTF2 TOX3 DMRTA2 MAFG ACTL6A DPRX RUNX1 H2AC6 PCNA HEY2 PHRF1 BHLHE41 HMBOX1 KAT5 MID1 HLCS ZNHIT6 ZNF30 ZNF219 FOXC1 SPIB CNOT8 PURA RAX FOXP1 ZNF263 SKA1 JMJD4 H2BW2 INTS4 ATXN7L3 LHX8 NR1I2 DRAP1 HNF4G CREB3 SPEN RCOR1 ZNF16 H2BC5 ETV6 ZNF701 ZFP36L2 OIP5 MAP3K20 SUB1 SAP30 ZNF229 ZNF83 POU5F1 ZNF416 ZNF132 PLAGL1 NANOG KDM3B ZNF207 TGFB1I1 ONECUT3 HES7 SUV39H1 PAX5 ZNF12 EN1 SMARCA2 MED14 SIX6 CRX WDR82 EVX1 TP63 SERPINE1 ATF1 ATXN7 PRRX2 FHL5 TCEAL1 TBX1 CREB3L1 JMJD1C TAF2 H3C7 ATR TFE3 ZBTB40 NEUROG2 KAT6A SSX1 ZNF189 TRIM22 ZNF41 TADA2A RAD51 FEM1A ZFX JAK2 RBPJ TAF12 FHL2 NFYA NCOA6 KLF15 PFDN5 HEYL MED24 RBBP4 SIX2 EN2 PRDM10 TBX3 RASSF7 PPARA SMAD7 ZNF45 PRDM5 HIF1A DPF2 TCF7L2 GSC ZNF275 ZNF208 MEF2A HOXD11 ZBTB17 H1-10 RNF4 CDK17 PBX2 ELF4 ING1 FOXP4 LMX1B REL CDY1 SSX7 HDAC7 ETV2 MLX BCL6 FOXN2 BRCA1 LIMA1 HOXB7 LTN1 TPRX1 ZNF395 KDM8 PRRX1 TAF6L TSC22D3 PMF1 HOXD9 SOX14 HMX3 ARGFX GABPA PAK2 DACH1 NR1I3 FOXQ1 DNMT3A ZNF32 ZSCAN12 CDX1 ZNF430 HIC1 PAX7 DTX3L MYOD1 MAMLD1 CSRP2 MXD4 TRIM28 ZFY EGR2 TBXT TULP3 MEOX2 ZHX3 PHF3 ZFP64 LMO1 PAF1 FOXO1 NCOR1 BRWD1 NEUROG3 PRDM15 IKZF1 UIMC1 GATA3 FOXJ1 HSFY1 ZNF415 ZNF250 ZFR DBX2 ZNF324 INO80B PRDM8 SIRT6 UBR4 BARHL2 H1-6 YY1 RBL2 MED1 OLIG2 HOXC10 TFDP1 NRL BRD9 ZIC3 PHF21A ERCC6 TAF4B PER1 CLOCK TAF4 CBX2 EYA1 HOXD10 EPC2 ATRX PDLIM5 SETD3 CDX2 ZNF8 H1-8 ZNF875 ATN1 HSF4 ZNF169 ZNF24 CHD8 HAND2 TBPL1 RPS6KA4 MCM6 MLLT3 ESRRB AIRE FEZF2 FOXN3 NR5A1 KDM6A ZNF746 MESP2 THRAP3 NKX2-6 RRN3 CEBPZ NR2E1 RNF141 PAX9 H1-4 ZNF461 SOX12 TERF2 ZKSCAN5 ZNF230 HMX2 RNF14 ZSCAN20 PREB NRF1 PHF11 HOXB4 PHF23 ZNF91 BNC2 HOXA5 HCFC2 TCF20 ZNF84 SMYD3 MIS18BP1 PPP1R13L HCFC1 ASCL1 ZNF226 ASF1A AFF2 BTBD3 SMARCE1 NSL1 RAX2 ZNF337 ZXDC KDM3A MCM2 KLHL21 SOX17 ZNF274 RLIM PRDM13 ZMYM5 NFE2L3 MSC JARID2 RUNX1T1 JUN NR4A3 CDK5 FOSL1 FOXD2 HOXA2 IGHMBP2 MACROH2A1 PCGF2 YBX1 ZNF682 CENPK KDM5D TFCP2 RARB MCM3 SETDB1 IRF1 H3-3B RNF103 EGLN2 ETS1 ZNF205 HOXB6 RUVBL1 ZNF423 RNF8 HIF3A CBFA2T3 TBX22 GTF2F1 MYOG ARNT2 CIAO1 H2BC9 ZNF221 SETD2 PHF20 ZNF544 KLF13 ZNF76 RORC PPP5C UHRF2 ELF5 ZNF473 TRIM66 IRX5 FOXM1 MEAF6 BHLHE40 ARID1B YBX2 ACTR5 SMAD5 H2BW1 LRRC14 TRIM13 ABRAXAS1 L3MBTL3 ENO1 H4C6 HOXC8 MYT1 ZBTB20 ZNF33A KLF8 SATB2 ZNF414 SMAD9 NFAT5 DNMT1 SUZ12 RNF2 ZDHHC1 VPS72 SETBP1 CHAF1A FAM20C CPAP KLF7 JUNB ZNF75A NFATC2 ZNF135 OTX2 TRIM10 ZBTB48 RELB SIRT3 ZKSCAN4 ZNF133 LHX3 SNAPC5 JUND SSX4 CREBZF OSR1 HLTF FBXL19 ZNF200 SAP18 RNF10 CBX1 HDAC9 ALX3 EED PPARGC1A HDAC10 HDAC8 TUB TRIP6 MAF NAB1 EBF4 TBL1Y ZNF74 ZHX2 LEF1 SLK TTLL4 NFE2 VSX2 HEY1 LMX1A RNF114 CEBPG SMYD2 H2AC1 ZNF23 H4C3 USP21 ATF5 LRWD1 TP73 TAF1L ZFHX2 PRDM1 SMAD3 MTA1 RLF SALL4 TRIM26 SIX1 SREBF2 ZNF268 ZNF362 KAT2B ZNF14 ZNF649 FOSB SP140 NR4A1 AKAP17A ZFPM2 PAX3 OLIG1 BMAL1 ERGIC2 ZSCAN10 BCL11B EGR1 ARID1A PRDM16 ZNF286A SCRT1 ATM GTF3C5 POLE3 ZNF532 SOX15 H2BC3 BTF3 NFYC H2AC11 ZNF143 SETD1A PRMT3 MAFB ACTR6 CENPQ RAD18 ZNF81 H1-0 BTAF1 NAT10 NSD1 CSNK2A1 TEAD3 ZIC2 H1-7 TECPR1 ZBTB7A ZBTB32 FOXC2 ZFP30 TFB1M RING1 MEFV ETV1 MAP3K12 SHOX2 H4C11 ASXL1 ZNF267 CDX4 CHD1 VENTX ASF1B ZNF175 ID2 ZSCAN22 SNAI3 KLF9 ESCO1 HOXA3 USF2 STON1 FLI1 EPAS1 SKA2 BNC1 AFDN LMO4 GSX1 PROX2 NSD3 USP16 ONECUT2 NR3C2 KLF4 ERG ELF3 ZIM2 GATAD2A ZNF264 SIX3 L3MBTL4 TRIM3 ZNF256 DMRTC1 ELF2 KDM4C VEZF1 SUPT16H CARM1 ZNF202 CHD1L PCGF3 HDGFL2 DCP1A PARP14 ESRRG TOX LAS1L PHF6 PLRG1 GLYR1 ING2 DMRT1 PBX3 MGA NEUROD1 FOS XBP1 NKX6-2 AFF1 ASXL2 CHD7 SET ELP3 TTLL5 CBX3 POU3F3 ZNF630 MYBL2 NR1D1 ZNF146 TSC22D2 HOXB1 USE1 SMYD4 ARID3A ZNF140 GTF2A1L ZXDB TAF11 NKX2-5 SOX9 ZBTB16 MCM7 DUXA SUPT5H NPAS1 CITED1 CDK8 DMTF1 RIOX2 GATA5 HMGN3 PITX2 NKX2-8 SART3 CREB1 HOXA10 ZNF696 TDRD3 H2AC20 BAZ2B ACTL6B MIS12 MCRS1 GRHL1 H1-3 NFIL3 PARP1 BATF MAFF CSRP1 BACH1 OGA BRCA2 AP2A1 SSX5 SCML2 NKX2-4 H2AB1 INO80 GTF3C1 LSR GTF3A EZH2 NEUROD4 ZNF3 ATAD2B CENPM SREBF1 RXRG NCOR2 FOXE1 MYF5 H2AJ ZNF576 TSHZ1 GTF3C2 ATAT1 SATB1 SMARCC2 SMAD2 L3MBTL2 SEBOX LMO2 NPAS2 CAND1 ENTREP3 E2F2 TGIF2LX TULP1 TAF7 H2AC12 SAP30BP SNAPC1 SLC25A40 SETD1B NCOA1 SCML1 TCF7 TADA3 PRKCD ZBTB25 CHD3 STAT6 ZNF646 ZFAND5 SF1 EP400 ZNF304 SOX2 PLAG1 EOMES CDYL2 FOXI1 OVOL1 CDYL ZNF239 ECD PHOX2A NFKBIL1 ATAD2 TBX15 NFKB1 H2AZ1 NR6A1 ZNF232 RARA ATF6B MED7 TBX18 VRK1 NFATC3 MYC H2BC17 IRF7 HMGB1 PHF8 ZFHX3 PRDM12 ZNF691 RIOX1 SMC1B FOXJ3 NCOA2 BAZ2A H4C16 ZNF318 ATOH7 ZNF444 TLX1 ZNF43 HES5 BRD2 NKX3-1 SUPT4H1 SIRT1 H3C6 TRIP13 E2F5 SP1 H2BC15 KLF6 NDC80 SALL1 MEF2C MLLT1 HSFX1 CITED2 TAL1 ZBTB38 FEN1 ACTB TSHZ3 ZNF516 DBP VAX2 ZXDA TP53 NKX2-1 PBRM1 CREG1 RUVBL2 ZFPL1 JMJD6 H4C5 CRIP2 DNMT3B FOXO4 DAPK3 PHIP HMX1 ATOH1 POU4F2 E2F1 GTF3C4 SUPT7L ZMYM2 LMNB1 BACH2 UBR1 SOX13 NR2C1 ZIC1 ZNF460 ZNF277 ZNF18 NR2E3 ZNF185 RNF13 PSIP1 DEPDC7 GBX1 KLF1 UBR2 GBX2 HOXB13 HSF2BP MBD3 HR LARP1 ZNF160 LMNA ADNP2 BCL3 OTX1 ESX1 H3-5 SOX5 HDGF HOPX NR0B2 ZKSCAN3 ELK1 H2BC14 HMGN4 NR0B1 ZNF195 MGAT5 CELF3 SOX3 POU2F1 ZFAND3 GLIS2 TRIP11 HOXB3 PAX8 PAX6 ARID3B NFIA PRDM6 EMX1 ZNF174 KAT7 CNPY3 KLHL5 ZNF213 MEN1 MLXIPL TEAD4 NR1D2 ACTR8 ZNF26 FOXA3 IRX6 MDC1 RHOXF1 LIN28A MBD6 EBF1 PWWP3B NR1H3 CENPI EVX2 BRD3 EHF ZNF154 ZNF155 TCF3 OTUD7B SERTAD2 CASZ1 MBNL2 PIAS2 COPS5 RUNX2 H4C9 TGIF2 PHF14 RB1 POU2AF1 TRPS1 ONECUT1 KDM5A E2F4 BLOC1S1 PRDM4 ORC1 KAT6B HES1 TBP CREB5 ZNF358 SP4 TAF13 TET1 UTF1 NEUROD2 HDAC6 NR2F6 ZMYM3 PHF7 PHTF1 ZNF20 GLIS1 CENPF TMEM121B GSX2 HDAC4 HAND1 CREBL2 DNA2 NR2C2 ZNF605 DLX4 HEXIM1 GTF2A1 STAT5B ZBTB11 H2AC13 H3C2 RFX3 UNCX FUBP1 PRDM11 H2AC4 DLX6 ZNF35 PARP2 ENY2 LMNB2 HDAC2 COPS2 TFAP2B NSD2 SLC33A2 HMGN1 ZNF282 ZNF93 H2AB3 DLX2 H3C1 POU2F2 ZNF25 INO80D SETMAR CREBBP MIER1 BARHL1 ZMYM6 ZDHHC17 CHUK ILF2 NKX2-3 SNAPC3 ZNF273 BANP ZNF211 ZNF33B RNF41 ID3 TIMELESS BPTF SETDB2 SNAI1 NFATC4 GFI1B RUNX3 ZNF79 WDR5 KLF14 H4C1 PAGR1 RBBP9 USP22 SOX10 RERE BAZ1A ZNF639 HDAC1 PBX1 MCM5 KCNIP3 REV3L PHF2 RPS6KA5 LZTS1 TULP4 MSX1 OVOL3 NEUROD6 SPC25 UHRF1 MEIS3 HOXC6 ESR2 RFX4 TCF15 POU5F2 ZNF134 ZBTB4 MED15 TFB2M TSC22D4 INSM1 MACROH2A2 POU1F1 ATF7IP SCRT2 EHMT1 APBB1 KDM2A GTF2B DEAF1 TFAM MBD4 ADPGK RBBP5 ILF3 SIRT5 KAT8 HOXC9 INSM2 ZNF165 SNAPC4 CENPE GCM1 SND1 SOX11 LDOC1 SAFB H4C7 CENPT ZNF410 PRMT2 FOXS1 ZNF225 ZIC4 EYA4 MZF1 PARP4 MED16 BRD1 TULP2 METTL3 SETD4 ERCC2 TRRAP TRIOBP ZNF223 FOXE3 NFATC1 TAF9 KLF3 PPARD NAB2 VGLL1 BAZ1B PML SFMBT2 H1-2 TRIM24 STK4 TWIST1 ZBTB33 TAF3 PHF19 ARIH2 ATF4 ZNF266 GCM2 NOBOX ETV7 H3C8 RCVRN TBX20 HMGB2 GTF2A2 ZBTB35 USP7 ZNF831 ZNF234 ZMYND8 MSL2 CBX6 TCF19 SHOX NR2F2 TSC22D1 LBX1 SIM1 THRA HDAC5 SSX3 TLX3 ZBTB24 ZNF124 TAF6 ZKSCAN1 BARX2 BABAM2 TGIF1 ELF1 MEIS2 SOX30 ZBTB47 FOXA1 CENPO AEBP2 ZNF217 ZNF236 SRY CSRP3 TAF10 NUF2 TFAP4 PKN1 BABAM1 E4F1 RNF20 NR1H4 PAX2 LHX2 MICALL1 ZFHX4 HOXB9 TBX5 PAX1 OPTN PLAGL2 TET2 TAF1B HNF1B MYB KDM1B HIRA GATAD2B GATA1 HOXB5 SETD5 POU4F3 ZNF138 H2AZ2 L3MBTL1 MED23 DTX2 VAX1 ZFPM1 ZNF197 ZNF672 MED12 MLLT10 ZMYND11 OGT KDM4A HDGFL1 MEIS1 ZNF136 PHF1 POU5F1B INO80E MANSC1 NFE2L1 HNF1A MSX2 GTF2I CNOT3 MECOM TFPT ZNF184 AURKB SMC1A DAXX INO80C IRF6 ZNF141 ZNF248 PAXIP1 FOXJ2 DRGX ZNF44 ZNF90 KNTC1 H4C4 ING5 PARP12 ERCC3 PRMT5 MED17 TAF1 ZMYM4 CHD4 H2AC14 PPP4C GTF3C3 NCALD CDC6 HIC2 PER3 PRDM2 DMRT2 SMARCD1 HSF1 MLLT6 ASH1L ZNF593 HMGA1 CBX4 STAT4 DPY30 SOX4 HLX SALL3 TRIM62 CNBP HIVEP2 ZNF215 TMF1 HHEX MORF4L1 HOXD13 SCMH1 AFF3 NKX1-2 SMYD1 ZFP36 MCM4 MEOX1 TRIP4 PRDM14 CDK7 CDY1B FOXH1 LHX4 AATF FOXG1 TRIP10 KDM4D BMI1 MYF6 BRCC3 POU4F1 KAT2A PHF10 CHRAC1 PARP3 CCT4 KDM4B EPC1 HOXD8 MTF1 HOXC13 H2AC7 FOXP3 BCL11A INTS12 NFKBIA LDB1 SMARCA5 SRC EYA3 SMARCD3 IKZF2 H2AC21 RFX2 ASH2L MED21 CHD6 USP12 PTTG1IP MSRB2 PRDM7 RARG EYA2 ZBTB22 FOXO3 HAT1 AFF4 SSX2 SIAH1 YEATS4 VDR ZNF334 ETV5 NUFIP2 H2BC12 CENPA HSF2 ZNF559 MAX TCF21 CEBPD DLX5 MSL3 PIAS3 H4C8 TP53I13 ZFAND6 KDM5B FOXL1 LYL1 SIM2 PATZ1 ZNF10 SPI1 PPARG H2AC8 PHF5A ZRANB2 SIRT7 ATF3 GATA4 FOXL2 TFDP3 BARX1 PKNOX1 FOXN1 ATXN2 POU6F1 MORF4L2 SETD6 TONSL FHL1 TRIM33 ID4 SIN3B PITX1 IKZF5 PHOX2B MTA2 MST1 CUX2 RSF1 SIX4 HOXD1 IRF9 BRDT ZNF281 PRKDC HOXC12 ZSCAN21 H1-5 RNF168 SAMD4B H4C12 ZNF212 POU6F2 SIRT4 ZAR1 H2AC25 ST18 CDY2A HMGXB3 KDM4E LMO3 RAD54B ESRRA SERTAD1 ZHX1 REPIN1 CDY2B ZNF17 ZNF251 BLZF1 FOXF2 ASCL2 PROX1 HES2 SRA1 GATA6 ISL2 NKX6-3 CREM SP2 ULK2 CENPP TBX6 RBL1 SFMBT1 NCOA3 MYCN ACTR3B TAF15 RFXANK ESR1 ZEB1 SUPT3H CHD5 LDB2 USF1 RXRA ZNF823 E2F6 FOXF1 HOXA4 MYBBP1A UCHL5 OTP NR2F1 PARP6 KDM5C HOXD12 NCOA4 ATF7IP2 TFEB ATF7 EZH1 SMARCA1 IRF2 IRX3 BRWD3 HDGFL3 UBR7 EMX2 PAX4 SMARCC1 MYSM1 LHX5 H2AC15 TADA2B HES6 NEUROG1 ARC GLI3 PHF12 KDM1A CENPV FOXP2 RBBP7 PROP1 GTF2H4 SOX6 KDM2B LBX2 IRF3 TAF5L RAG1 DNMT3L ZNF2 BHLHE22 FOXD4 ZNF107 CBX8 HJURP CENPN RNF115 UBR5 PRICKLE3 ZNF254 ZNF182 PARP16 ZNF37A HMGN5 DIDO1 TBC1D10B UBR3 NFIX RREB1 MXD3 CTNNB1 MBD1 RNF144A RXRB ESCO2 H1-1 UBTF DPF3 ZNF669 ZSCAN2 ADNP CEBPB ETV3 RBPJL RIMS3 SNAI2 ZNF19 SALL2 GTF2F2 RNF112 OLIG3 CEBPA ELK3 HOXA6 BATF3 PRMT1 NOTO ZFP92 PARP9 YAF2 TLX2 STAT3 GTF2H2 ZNF668 FOXA2 CECR2 NBN EHMT2 ACVR2A SMAD6 ZNF443 CDR2 ZBTB6 MTA3 MYT1L CIITA RAG2 TNRC6A KLF16 NFKB2 SKA3 ZNF629 H3C13 TFAP2C NFE2L2 H2AX ZBTB43 TBX19 PHF21B ID1 GTF2H3 LITAF LHX9 SMAD1 HUWE1 EGR3 PRR7 SOX1 MAML3 RFX1 H4C2 ING3 RHOXF2B MNX1 NFRKB UNG TAF5 MAZ PBX4 SSRP1 DSN1 H3C12

Column: jci-135-188924-s266.xlsx-MCC_CR_TFs-Unnamed_0; jci-135-188924-s266.xlsx-MCC_CR_TFs-Unnamed_22
Genes (41): MEF2D POU4F3 KLF16 GFI1 HES1 FOXG1 E2F2 ISL1 KLF9 ID3 ERF SOX4 SMAD3 ATOH1 KLF6 SOX2 RARB MYT1 RARA JUNB THRA TEAD1 FOSL2 ETS1 ZNF217 ZEB2 ZFHX3 SATB1 JUN INSM1 VEZF1 HES6 HOXA7 TLX3 TFAP2B LHX3 KLF13 MYC TGIF1 YBX1 NFIB

Column: jci-135-188924-s266.xlsx-MCC_SE_top_list-Gene
Genes (796): SDC3 GLCE MAP4K3 ENSA RPS15 SEMA6A MRTO4 CAVIN1 ETS1 SHROOM3 CBR4 RASD2 NUMA1 CRAT MSI2 MYC NR3C1 TPD52 COPS3 UQCRHL HIPK2 PHKB NUP107 FEZ2 LAMB1 CDH13 RPS14 INSM1 SRP9 HSP90AB1 ASPH CCER2 MMD HMGA2 WEE1 SNRPD1 BCL2 CNEP1R1 LCMT1 HHAT STX10 ERGIC1 MACF1 MKNK2 SETBP1 MED13L GADD45B CACNA2D1 CCT3 UTRN ARHGAP17 KIF18A UNG CKS2 RPS10 LIG1 SCARB2 CFL1 SETD3 SF3B2 CD55 CCNI RAI14 AHNAK PRDX2 RPL22L1 ZC3H7A CYBA METTL4 CASZ1 TPM4 ZFP36L2 PAFAH1B3 PRKCA SLC25A37 CCN2 PRKG2 KIF19 DACT1 COPRS DDX47 CHD2 TINAGL1 RPL12 U2SURP C14orf93 AHDC1 GNAO1 SLC35D2 PALM2AKAP2 SSH1 FANCL SCOC BFSP1 CLDN1 MAF ZNF706 GNAQ SMC5 FZD2 PARP1 ARHGAP18 SPARC SIRPA CWC27 ME3 MTHFD1L PCP4 PARK7 ELP1 CFAP298 PHF20L1 RAD23B ZMIZ1 NF2 LRATD2 POU4F3 FUBP1 STMN3 RHOA SUGCT SMG6 MBNL2 SOX9 ATOH8 SYNE1 PHLDB3 ST3GAL1 TRAPPC12 XXYLT1 SH3BP4 PTPRU RALGAPA2 DUSP22 NUCKS1 TRAM2 E2F2 GLIPR1 GMPR RFC3 MCL1 ZDHHC7 AOPEP EFNA3 PDGFRB VPS13D PTMA MEF2D CBFA2T2 PTPN14 FOSL1 NFIA SLC8A1 BCL2L1 FGF2 LDLR MCM3 ATP6V0A1 MRPS27 LOXL2 HNRNPF RARB COL9A2 KLF6 SGK1 ZEB2 VLDLR CRADD ITGB1 INHBA TBL1XR1 CPA4 STRA6 EIPR1 NUDT3 CRIM1 PGRMC2 NXT1 RPL11 KLF7 ACTG1 TOMM7 NFIX MKLN1 KCNQ3 GNPNAT1 EEF1D ERRFI1 FH EPHA2 FOXP4 EFEMP1 NIBAN2 PITRM1 PGPEP1 NOG FRMD4A ATP5PO BCL11B RPS29 FHL1 KRT80 FMN2 HNRNPUL1 INTS13 KCTD10 MCM5 MARCKS PMP22 SEMA3F TNFSF4 MAML2 PLXND1 ITGA3 MYT1 SEC22B PABPC4 ATP6V0C PXDC1 DST ABCD3 TCIM ECHS1 ARNT2 SLC38A10 HES6 PTPRG ERF DSTN SMC3 MRPL14 MAP7D2 RUSC2 RASGEF1B DISC1 ZFHX3 TMEM120B MPDZ VEZF1 LEMD2 NAPA ACTB JUN COX8A RNF216 CCDC34 MICAL3 GFRA1 NEURL1 ATPAF2 ARHGEF10L DYNLL2 CDC5L IVNS1ABP EIF3B IRS2 TNS3 NCOA7 EFNA5 SHC3 MRPL33 LASP1 TOP2B PLK2 MTCH1 TPM1 CEP104 NUF2 FANCC HAT1 HDHD5 VGLL4 TMEM170B VCF1 DHRS3 DYNLL1 IGF1R KCTD1 SRSF3 PACSIN1 RBFOX1 PACS1 TNIP1 EIF3K KCNMA1 STK17B RERE C15orf61 ELOB KLF9 BTG2 PCID2 NIPSNAP3A GADD45GIP1 VIM MB21D2 TPM2 PHF20 GFI1 IRX1 ATXN1 GINS2 RGS7 PHF19 FRMD6 TM4SF1 AMIGO2 ABL1 MICAL2 ELMO2 BICC1 USP24 OPA1 LPAR1 ASTN2 SLC38A6 NCKAP5 BEST3 GARRE1 ACTN4 KIF5B CALR CUEDC1 ZBTB38 ATOH1 MNAT1 EDIL3 FADS2 PRR16 NAV2 EIF6 ARF6 BRIX1 KLF13 CMIP EFHD2 COL8A1 THBD SMARCA2 C1orf198 MN1 ROMO1 COL4A2 ZNF217 DNAJA2 FAU DUSP6 PRR5L LRRC17 ANKRD1 SUFU ABCA1 PSMB7 NSMAF PCBP1 LTAP1 CDC42EP3 LTBP2 TEAD1 CLIC4 DNTTIP2 TRIM62 MYO1E RNF220 COL1A1 COA6 RUNX1 NTMT1 ITPR2 RLIG1 SLC2A1 RND3 GPATCH4 SHB URI1 UQCC1 SEZ6L SRP14 CDH22 CIPC GNAS SMYD2 PPM1H DUSP5 BCL3 FN1 DLX2 IGFBP4 PRUNE2 AFAP1 GAB2 GALNT2 RAB10 CPEB4 SPSB4 BCL11A ITPRIP EBF1 SPDL1 ADSS2 TGFBR2 RAP2A FOXG1 NRP2 PCOLCE2 HIP1 SYN2 ATP1A1 SEPTIN9 NUAK2 LUC7L2 UBA2 RBMS1 ADRA1D MRPS33 TRIO NUAK1 DACH1 PLEKHA6 C12orf75 TRIT1 VRK2 TGFBI DHX38 PTCD2 ECT2 COMMD4 PRSS23 ADM NHLH1 CTDSP2 AKAP12 HIVEP1 CAPZA1 HEPACAM2 TNRC18 ALDH1B1 TRIM44 NELL1 EHD4 WWTR1 FHL2 DDAH1 UBE2N KCNMB2 RCOR2 MEST PLA2R1 NAA20 MALSU1 DSCAM SAXO6 CCDC71L RPS2 NFIB PXDN ANP32B BOD1 STARD10 NAV1 RGS9 B4GALNT3 PKM ID3 FOSL2 CXXC5 LSM3 GJA1 CNN3 PALLD ENAH MYH9 FOXN3 IRS1 ZFP36L1 YWHAE ATP5F1A TARDBP TGIF1 LIF BEND5 UPP1 TBX18 MORN2 NANS CITED2 ATIC PLD1 PHLDB2 HIVEP3 OXTR THRA KCNIP1 EIF3D WNK1 RREB1 CHST8 PPP2CA PTAR1 CCNH SNX9 EHD1 IGFBP7 RBM25 DDX17 ASXL1 DNAJB6 TAGLN2 MYLK CPE GSE1 TXN2 EEF1A1 KRT8 CDKAL1 UQCR10 BZW1 PHLDA1 ATRNL1 EVA1A BTD TRIQK SERTAD1 CCT8 FOXK1 SERINC2 MET KDM1A MFNG NARS1 PIEZO2 EEIG1 ARF4 AMOTL2 CDC42EP4 THBS1 ARID5B BSG GLI3 ETV4 ISL1 FAM20B TLE1 SNX19 SRGAP1 UBE2D2 ADI1 S100A11 GABARAPL2 MAP3K14 CALM2 SHE OAZ1 MCC SCHIP1 NPC2 SNRNP40 RSU1 SMAD6 ADRA2B PHC2 IRF2BPL SERTAD4 ADAM19 F2R PSMD3 CORO1C BDNF SH2B3 RAB12 FOXP1 NEK6 NCOR2 ATP1B3 TFAP2B MESD PWWP2B S100A10 CCDC80 BMP4 TAX1BP1 UCHL1 EIF4H TRIOBP DCPS PTK7 ATP8B1 VMP1 LIMK1 NRXN1 LPP HDDC2 LAMP1 DUSP4 CAPN2 TGM2 ERI3 ASS1 SATB1 MSRB3 STC2 MRPS24 HTATIP2 TGFBR1 NDUFB3 NT5E SOX4 SEL1L3 PLEC APBB2 DCAF5 HES1 TLN2 DPYSL2 GNG12 JAZF1 RPS24 ARHGEF7 ZBTB18 MARCHF7 IGF2BP3 ENTPD6 LYPLAL1 ANK1 UBE2V2 UBASH3B POLR1A CAV1 CSNK1E NPM1 CDKN2A DUSP1 TCF7L2 SRSF2 FNDC3B RAF1 IRF2BP2 MYBL1 PAWR LHX3 BCAR3 MSL3B COTL1 CDH11 ETV6 RCOR3 KHDRBS1 DNM2 USH2A FGFR1 SULF1 EIF4EBP1 STK32B PTTG1IP FLNB IFFO2 NDUFS6 EXT1 DKK1 ANXA2 RIN2 NRP1 CDKN2C ARHGAP12 GSN RPRD1B ENO1 SNRPB TUFM SEC14L1 EEF1B2 NEDD9 CTTNBP2NL GTF2IRD1 STK40 DLC1 LIMS1 DPH3 CDK2AP1 MRPS15 LFNG PLD5 CDH4 PTCH1 KHDRBS3 TNPO1 BMF RPL5 CCND1 DOCK10 SPRY4 HSPB1 PRPF18 OSBPL9 C6orf62 PPP1R3C RGS3 VPS4B EMP3 RAD18 HTR1D HM13 MYOF MREG WIPI2 SUN2 RIPOR2 BCAM NIM1K PIM1 JAG1 GATA6 NES CREB3L2 TGFB2 PXN GAS1 ZZZ3 CUTA OXCT1 BCAR1 CTPS1 SPATS2L SOX2 NID1 FBLN1 TLX3 MAP3K1 TANC1 CCDC97 KIRREL1 ADAMTS15 DAD1 POLE4 ENTPD5 MYL12A YWHAZ MKKS CHD7 MAP3K20 SPTBN4 NXN SZRD1 SLC38A2 RAD23A NTM AAGAB EEF1G RAI1 C7orf25 EYA2 SMAD3 MED13 CSRP1 FERMT2 ZNF664 YIPF5 SPRY2 OTULINL VAC14 DCBLD2 ATXN10 CBR1 CLINT1 SYNJ2 SUSD1 TCF12 MTMR2 INPPL1 CCN1 EDN1 SMURF2 TSEN15 BBX ATP8B2 ID1 COA1 TXNRD1 CFLAR COL18A1 STX1A TENM2 CEBPZ ARHGAP35 AP2S1 RNF182 ARHGAP29 CFDP1 MCM2 LMNA GNS SMAD7 TMEM179 TOX EBNA1BP2 SIL1

Column: jci-135-188924-s267.xlsx-MKL-1-up
Genes (379): PRMT3 UGGT1 TTC21B CSGALNACT1 AFAP1 TRPC1 SPEG ANKRD18B TMEM209 GADD45G MPDZ KPTN RCC2 RPS3A TAF3 LMNB1 CYCS DUSP23 ANP32A RNF149 CFAP410 RABGGTB CHD7 PTPRD MAB21L1 ELAC2 ANAPC4 RPS12 EIPR1 OXNAD1 MISP AKAP1 NRN1 FSTL4 TANC2 SYBU TIMM9 PABPC3 SYTL2 PEX14 FAF1 DCBLD2 MRPS23 SOX4 RPS10 E2F2 E2F8 DACT1 MED28 TARBP1 ACYP2 DMAC1 TMX1 TTLL4 C12orf60 GET3 ZNF362 LYPD3 USP13 ATOH1 CLINT1 PPP1R21 NPFF NDRG1 YARS2 PHGDH HGF SLC25A11 RPS19BP1 CDON STK17B ATXN10 C18orf54 EFR3A MAP1B CXCR4 ASTN2 CCT3 RXYLT1 CTNNA1 MCM5 TRIM32 TTYH2 CMAS LARS1 PTP4A2 ADK TPST2 TCF12 PHLPP1 PLD5 DLX5 ERF ERI3 DOCK10 BOD1 AAGAB SLMAP UQCC1 ADORA1 SLC38A10 RUNX1T1 WASF2 ARL4C PNPT1 SPTLC2 B3GALT5 SLC35H1 TMEM120B PAX6 FANCC LSAMP DNAH14 FPGT LAMTOR2 SH3BGR ARL6IP4 ZNF706 ZCCHC7 TRIM14 CYB561 CADM1 WASF3 GBE1 FAM174B ZBTB35 MARS2 SLC39A10 ZEB1 FAM161B PCP4 AGA ELFN2 PRR15L NOM1 ID1 RASGRP1 SPSB4 ICA1 ALG8 INSC IRX5 SALL2 SREBF1 ELMOD3 TSPAN9 CYB5R4 PDZRN3 ARB2A MYL12B CDKAL1 IGF1R FAHD2A ZNF189 CPE PITPNM2 NIPSNAP1 NUMA1 SWAP70 PALLD CCSER2 WARS1 SINHCAF KIAA0513 GOT2 ATP8B2 INSM1 SYT4 SMPDL3A SLC35B3 ANP32B FANCL KLC4 JUN TSNAX FGF5 SLC16A9 WDFY2 NR4A1 SLCO3A1 REV1 SUGT1 MT1X C1QTNF3 MRPS28 ONECUT1 NUCLEOLIN BLVRB HOOK1 ASXL1 FADS1 VPS13C RFLNB KLF7 AXIN2 WWOX DAND5 TMEM74 HAUS4 EFNA5 TXNDC11 STS MED13 KCTD3 TP53RK ZRANB2 AMOTL2 TNRC18 NAT9 PGAP4 GINS4 DUSP12 COBLL1 RCOR2 CALHM2 SERINC2 CALCB SP2 CRNKL1 IMPACT BUD23 TTK ZNF717 ZNF462 TJP2 SNX13 SYNM BLTP1 SNTA1 FHIT HES6 HDHD5 TCERG1 SOX2 BTG2 NUDT12 SMIM29 TAS2R5 ARAP1 ATIC TBC1D5 SLC22A15 DCDC1 RAB2A SLC25A36 RASGEF1B E2F3 ARPC5 NDUFS6 AADAT USH2A COMMD10 PARP1 ALG1 SLAIN1 LRRC59 TEDC2 PRKG2 SIRT2 ENAH ZDHHC21 SC5D MTCL3 PSEN2 TENM4 AGPAT2 MYO1B USP47 PPP2R3C IRS1 SCMH1 CALR RPL22L1 PEG10 NIPSNAP3B ATG16L2 ADAM15 RBM27 SVIP DRGX PEMT NR4A2 KAT7 CRAT CBLN1 ZNF280D HNRNPA1 DYRK2 NUF2 TUBE1 SEMA3C FGF9 TOM1L2 SRP14 SATB1 TAMM41 MAT2B TSEN15 ZMPSTE24 CACNA1A ZFP1 FBXW8 NUP54 MIIP MED24 SAP30 TBL1XR1 HOXA6 ST3GAL1 NCOA5 HS3ST5 MPHOSPH6 TLK2 ASAP3 LEMD2 MYBL2 RNF144A CUEDC1 CCT2 PCDH9 TMEM250 JOSD1 SELENOI SLC25A26 TDRD3 COPS2 KCNH5 EYA1 ARL6 KDM5A OTUD6B NUDT6 ZNF114 ADIPOR2 NOL12 KIF26A GOLT1A LRPAP1 PIKFYVE PIK3R4 NEBL BLOC1S6 SPRING1 ORC5 ANGEL1 SEL1L PTPRK GSDME LMO3 MSMO1 PEX16 CCDC50 MFSD1 LIMCH1 ISCU BCKDHB PCBP1 TSPAN14 DNMT3A OSTC HAX1 MAFB FBXO4 TMEM170B CWC27 ANKRD10 GMNN SPDL1 KLF6 SEMA3A FHL2 RASSF3 MAML3 ZNF503 UBASH3B CENPQ KHDRBS3 CLIP4 GLMN

Column: jci-135-188924-s267.xlsx-MKL-1-down
Genes (390): TSEN2 ACTG1 KDSR COLGALT2 HMGA1 KCNH6 YPEL5 LACTB TWIST1 HIVEP1 CETN3 CREB1 MEST ALG10B SOX6 PAPOLG ILRUN NFE2L1 SLC44A1 FBXL18 C2orf42 PRDM15 SLC39A10 FBXO21 USH1G BEGAIN ZBTB35 SYK TENT5A TP53RK RCN1 C5 CCDC150 BTBD17 PARP11 IGSF21 TARDBP CD58 WNK1 CHEK2 DNAL4 SRPK2 NUDT6 USP12 PITPNB DIPK1B CEP41 CDC42BPA GRHPR TOP1 BRINP1 LMBRD1 SEZ6L RPUSD4 PPP1R15B TFAP2A NFIX DRG2 TMEM39B TXNL1 POLR2M TMEM33 CROCC UBASH3B SLC35H1 DIAPH3 DCTD ID1 UBE3C NECAB3 TRPA1 LRTOMT STK32A ATP6V0C CEP170 STK39 ANO5 PTMA MB21D2 FBXW7 H1-2 CHST10 TUBGCP3 C3orf80 ABHD11 ARHGEF17 PTBP1 ETHE1 IRS1 TBC1D30 ADI1 TPX2 KDELR1 NCK2 NTMT1 EDN2 METTL2A DHRS3 ZDHHC21 ATG16L2 CABP7 HDDC2 DSCAM RIOX2 CENPK ASPH C15orf61 MED23 MTMR6 ASXL2 DAD1 RNF20 RNF11 GHITM TLX3 DPYSL3 ERGIC3 SBNO1 SIPA1L2 GRM4 NRSN1 CEP44 OLFML2B IFI6 ASNS HECW2 PCLO TRMT1 RASA2 TM2D1 RAP1B SMC2 HNRNPD CACNA2D1 SH3PXD2A CDK5RAP3 C2orf69 PSMB5 DMTF1 RNASEH2A IQGAP3 PPP2R5E KAT6A CDYL2 ID3 EML6 SHROOM3 PTCD2 IFT54 RASD2 ERCC6L2 ADRA2B ACE GPATCH2 TYW3 SMAP2 IRX2 GLCE HMGCS1 PLEKHM1 FBXL17 NFE2L3 ATP1A1 RPL5 KCNH8 SAMD8 SH3BP4 SSH1 GPSM1 RUMY2 TEAD1 MRPS12 MATR3 CEP63 PCP4 AMFR CIC CDK1 SHE KRT18 TDRD10 ZBTB10 SLC25A44 SRP9 ASIC4 PIK3CA PTAR1 RAD1 NAA40 BEND5 ADM TBPL1 PECR INPPL1 CMSS1 SETD1B TOX2 METTL22 GSTK1 CBR4 PCDH9 SNAPC3 CCNA1 RSL24D1 MGST3 C11orf58 CACNG4 ADRA2C MLLT10 CYCS FRMD6 FGF7 ETNK1 SMARCAD1 GGA1 TOMM20 INTS10 BUD13 PEF1 NUP93 PHF20L1 INSM1 ST6GALNAC5 TK2 SUCLG2 ATP11B SRF ALDH6A1 PALLD RSAD1 RSL1D1 B4GALT4 ACOX3 GSE1 NFIA GALNT3 CDK5R2 ABHD6 COL22A1 SFXN1 TRIM24 FANCL PICALM THSD7B GGCX ZNF202 ATPAF2 CIMIP2C YJU2B EXOC2 TMEM170A COMMD7 MEF2A LDB3 SLC25A13 DENND5B VRK2 RAB3IP DMXL1 EPG5 BTG2 SMIM12 TRIQK TTC14 ENAH UBE2R2 ZNF264 CCDC74B NR1D1 RREB1 SLC67A2 DLX4 USP6NL XRN2 TANC2 LRRC28 DAAM1 HOOK1 ARHGAP12 MAT2A NUDCD1 HTATIP2 SKIC3 BORA SGCG RPL11 CHD2 THBS1 ISL1 TLCD3A SSR1 KICS2 NFIB PLCL2 DCAF16 H1-0 KIDINS220 SEMA6D C5orf63 PRCP ATP2B4 TRPM2 ATP2C1 MTRFR KIF2C GNAO1 SMIM20 BAHCC1 DNAJC24 C1orf21 RASGEF1B PELO PSMA6 SNX14 PSEN2 CORO2A BICRA ROBO1 TNRC6B C5orf15 RERG DGKZ MFF PPP1R1A UNC80 CAMTA2 PLEKHA5 HSBP1 SH3RF1 EFNA1 CECR2 SRSF1 CNEP1R1 MRPS23 SOX4 PNPLA4 SCOC DCP1B ESRRG MED10 SEC24B GPD2 NARS2 FADS3 ANKS6 PPARA GGH BCL11A SETD3 MCM3 ECT2 SCYL1 CHMP2B EIF3H RBFOX1 VEZF1 IRF2BPL FPGT EYA2 ATP5MC2 ALKBH1 OGDHL POU4F3 RNF145 SREBF1 MPDZ SPATA7 CHAC2 RAD23B PTCD3 OBI1 XRCC4 KCNMA1 ANKRD50 BUB1B SHKBP1 GALNT7 COXFA4 NT5DC1 ALG11 TMEM179 PTPRK RPS10 APC MARCKS ZBTB38 ZFAT SS18 CCDC34 NET1
